Paper: PMC11372365
Gene lists read by software from the paper's tables and supplementary files (Rummagene). Names were converted to human gene symbols, whatever the organism studied; row order is not kept.

Column: cd-22-0649_table_s1_suppst1.docx-0-Gene_symbol; cd-22-0649_table_s2_suppst2.xlsx-Sheet1-Gene_symbol
Genes (199): ABAT, ABCA6, ABHD2, ABL2, ACBD5, ACOX2, ACSL4, ACVR2B, ADAM28, ADSS2, AKAP9, ALKBH3, AMER2, ANKRD20A1, ANLN, APIP, ARHGEF11, ASB15, ATP6V1F, B4GALT1, BFAR, BLOC1S1, BTAF1, BTBD3, C10orf90, CAMLG, CAND1, CASC3, CASP12, CCDC42, CCN1, CD53, CDC42BPA, CFAP43, CHCHD6, CKAP5, COG3, COPZ1, CORO2A, COX20, CPO, CPOX, CSTF3, CTSV, DBNDD2, DCAF10, DCDC2, DHRS9, DIS3L, DNAAF10, DNTT, DPY19L3, DYNC2I1, EIF2B4, EIF2S1, ENY2, EPC2, ESRRB, EXOSC6, EXOSC8, EZH2, FBN3, FBXW10, FBXW7, FGF7, FGG, FKBP4, FNDC3A, FRMPD2, GABBR1, GABRA5, GCNT4, GLRB, GRIP2, GRM5, GXYLT2, HDAC9, HHAT, HJURP, HMGCS1, HMGN1, IFIT3, IL12A, INPP5F, IPO7, IRX4, KCNJ2, KLHL27, KNL1, L3MBTL3, LAMA4, LAMP1, LRTM1, LTBP2, MAD2L1, MAP4K4, MAPK13, MCM6, MEGF10, MINK1, MIS18A, MRGPRF, MTG2, MYC, MYO9A, MYOM3, MYT1L, NARS1, NDUFB2, NGRN, NLGN3, NOP58, NPY2R, NR1I3, NSD1, NUBPL, OAZ1, OR5AC2, OSBPL10, PAMR1, PANK2, PCNX3, PCYOX1L, PDE3A, PLOD2, PLSCR1, POLB, POU5F2, PPM1B, PRELID3B, PRKCI, PSMD1, PSMD12, PSMD6, PUS7, RAD54B, RAD54L2, RAE1, RAF1, RASA1, RCHY1, RDX, RIOK3, RLIG1, RLN1, RMC1, RPL38, RPS6KB1, SAMD12, SEC14L3, SFT2D3, SHMT1, SIN3A, SINHCAF, SIPA1L1, SLC25A14, SLC27A2, SLC6A12, SMC2, SMG1, SNRPG, SPAG9, SPTB, SREK1, SRP68, SULT2A1, SYNE2, TAB3, TBC1D1, TEX55, THAP6, THRAP3, TKT, TLX2, TP53, TRAF4, TRIM13, TRIM8, TRMT1L, TRO, TSPAN7, TSR2, TTBK1, UBE4B, UPF2, UTP14A, VKORC1L1, VWA3B, WDR47, WNK2, WNK3, YY1, ZC3H11D, ZFP14, ZIC4, ZNF461, ZNF560, ZNF804A, ZSCAN2
